Gene lists read by software from the paper's tables and supplementary files (Rummagene). Names were converted to human gene symbols, whatever the organism studied; row order is not kept.

Genes (9): ADRB2, FCER1A, HDC, IL13, IL4, IL4R, MUC5AC, NFKBIA, VEGFA
Column: v1.xml-Table_2-Locus_Gene_s

Paper: PMC13599799
